Paper: PMC4003819
Gene lists read by software from the paper's tables and supplementary files (Rummagene). Names were converted to human gene symbols, whatever the organism studied; row order is not kept.

Column: 1471-2164-15-198-S2.xlsx-2-gene_name
Caption: median CAC scores for cases in the first and second groups were 1531.5 and 68**2**  Additional file 2Additional Data. Description: Clinical data, expanded lists of differentially expressed and alternatively spliced transcripts and results from Western blotting  Click here for file
Genes (104): GRB7, MUC2, CCND1, COX6C, GIMAP5, OR5H6, TLCD2, KCTD14, EGR2, GIMAP4, HBA1, DIS3L, DNAH14, CAVIN3, OR13A1, ZNF589, RFLNB, PTMS, DAPK1, ADM, SLC22A3, GIMAP2, CST7, HBA2, TJP1, ENTPD1, DPYSL4, OTOA, DENND2D, PADI4, EPAS1, THEMIS, B3GNT2, PRKCA, HOMER2, NCALD, ATP5ME, FAM53A, APLP1, ALAS2, GUCY1A1, CASP1, GIMAP7, FYB1, CD247, PLPPR3, TBXT, THOC3, GSTA4, DEPP1, ADGRG2, ESAM, REEP2, CHST11, CRYZ, PDE3B, PTHLH, RHOBTB3, TNFSF8, CPEB1, EPB41L3, DHRS4, GPR141, SNRPE, WLS, CCDC197, ZHX2, GIMAP1, ADGRE1, DPF3, DGKG, BORCS8-MEF2B, CPXM1, GAP43, CKB, WNT11, HLA-DQB1, CDC42BPA, PTPRB, TNC, LAMP5, TP53I3, TEAD1, HUS1B, OXTR, HAVCR2, KIAA0930, MEF2B, ICAM5, IGLL5, MLLT3, SH3RF3, CCDC80, ZEB2, GPR161, DNAJC12, CLCN4, ACTA2, SLAIN1, CCR8, NME8, CYP4F2, RAB13, GALNT10

Column: 1471-2164-15-198-S2.xlsx-4-gene_name
Genes (64): CRYZ, DGKG, PLPPR3, GUCY1A1, TNFSF8, CCDC197, CASP1, ADM, TJP1, GIMAP7, ENTPD1, GALNT10, MLLT3, THOC3, DAPK1, EGR2, IGLL5, HBA2, CDC42BPA, FAM53A, HUS1B, PTMS, CKB, TEAD1, DNAJC12, HAVCR2, GPR141, NCALD, GIMAP2, HOMER2, PTHLH, GIMAP4, CST7, BORCS8-MEF2B, NME8, CHST11, GIMAP5, KCTD14, CLCN4, LAMP5, ADGRE1, DPF3, SLAIN1, ZNF589, PDE3B, DHRS4, DPYSL4, EPB41L3, ICAM5, CAVIN3, PRKCA, SLC22A3, CPEB1, HBA1, OTOA, WLS, TBXT, GIMAP1, FYB1, CD247, GSTA4, KIAA0930, MEF2B, OR13A1

Column: 1471-2164-15-198-S2.xlsx-5-hg18_refGene_name2_of_Final_RNAseq_GeneLevel_filtered
Genes (38): APLP1, CHST11, FAM53A, KCTD14, WLS, DGKG, GUCY1A1, ALAS2, CD247, FYB1, CPEB1, HBA1, EPAS1, LAMP5, TBXT, CRYZ, IGLL5, CASP1, PDE3B, EGR2, CYP4F2, SLAIN1, OXTR, ACTA2, NCALD, GAP43, KIAA0930, CPXM1, ADGRG2, BORCS8-MEF2B, DPYSL4, ENTPD1, GSTA4, ADM, DIS3L, TNFSF8, PTPRB, HBA2

Column: 1471-2164-15-198-S2.xlsx-7-gene_name
Genes (10): ANKRD54, TRIOBP, BORCS8-MEF2B, PCGF1, CDK8, VIM, HFE, HELZ, PIGQ, CCHCR1

Column: 1471-2164-15-198-S2.xlsx-8-gene_id; 1471-2164-15-198-S2.xlsx-8-gene
Genes (11): HELZ, KDM5B, VIM, CDK8, MEF2B, TRIOBP, PIGQ, ANKRD54, CCHCR1, HFE, PCGF1
